Paper: PMC10102474
Gene lists read by software from the paper's tables and supplementary files (Rummagene). Names were converted to human gene symbols, whatever the organism studied; row order is not kept.

Column: Table_2.xlsx-All_data-Identifier; Table_1.xlsx-All_data-Identifier; Table_3.xlsx-All_data-Identifier
Caption: Statistical result of comparison Con vs MC58siaD. A summary of the statistical result of comparison Con vs MC58siaD showing all data and the results with a p-value ≤ 0.05 and an adjusted p-value ≤ 0.05 after statistical filtering of the data  Click here for additional data file
Genes (1492): IFT54 KIF18B UBA1 ARFGEF2 DOCK9 ESRP2 TOMM70 INTS13 HSD17B7 PGM2L1 LRATD2 FCHO2 ARAP1 RBM10 BAZ2A ATRX DYNC1LI1 SCYL3 ZMYM3 LIMK1 ABLIM1 XRN2 CRK RBM12B PPP4R2 STUB1 CENPF VGLL4 TBC1D16 TP53BP2 ERF ARID5B PHLDB3 TCEAL4 FCHSD1 CDC42BPA NDC1 SLIRP TPD52L1 SRSF8 AHNAK2 STAU2 REEP3 PTK2 F11R AMPD2 PKM SUPV3L1 RABEP1 MAVS FANCI ICE1 PI4K2A NAP1L1 CTTNBP2NL KNL1 LGALSL FLRT3 RB1 PTPN14 CEP43 BSDC1 LRWD1 ALG3 PFKP AAK1 CTR9 BNIP2 CLSPN LIMA1 KLF3 PEX19 PCM1 ITPR3 PTTG1 BRD3 PPP1R2 TOP2B SAMHD1 BAD EI24 IQGAP2 RIC1 EIF3J MTPN PRDM2 RAD9A ANLN NFATC2IP MUC13 PACS1 ZFYVE19 WAC TMEM94 EXOC1 CNOT2 HNRNPA1 USP8 LRBA DCAF15 KLC3 HSP90AB1 TVP23B PRKCE TPX2 TTLL12 ZKSCAN1 SAV1 MARCKSL1 KRT20 DCP1A TRIOBP RANBP2 UBXN1 TAGLN2 LARP7 OPTN SHB CAMSAP3 NFIB DYRK2 LUZP1 RRBP1 RPS5 PRKCG PDLIM1 ABRAXAS1 REPS1 TIMELESS CHMP2B OSBPL11 EHBP1L1 SEMA4B OCLN SSH2 RAD51AP1 DENND4A KBTBD11 MAP9 GIGYF1 MVP SGTA RBP5 RABGEF1 RHBDF2 GNL1 SIPA1L1 ZZEF1 TOPORS ZC3H18 JUNB NRIP1 KPNA4 TCOF1 NEDD4L PKP2 MAST2 HNRNPL HDAC7 PHRF1 JUN RHPN2 SUDS3 RCC1 ACTR8 KLC2 PPIG JMJD1C NAA10 TMEM201 TFPT TCEAL3 DSN1 ADAR PAPOLG MARCKS HJURP RAD23B MAP3K2 PHF14 SPTAN1 WNK1 SIN3A BCL7C SNRNP70 PDS5B OXSR1 RWDD2B EIF4EBP1 PRKRA RBM6 HNRNPC SYNRG SHCBP1 ZC3H4 RERE CBY1 TP53BP1 PPAN AEBP2 CHAF1B TRPS1 PARP4 RBL2 PGM3 RIN1 MSL3 IRS2 LDLRAP1 ZC3H14 MYH9 VAPB DPH2 PFKM COBLL1 PCF11 PSMD1 VPS4B TNFRSF10D HUWE1 UTP20 ZNF687 GRK2 SLK PGRMC2 SIPA1 NHSL1 SMARCC1 RAB7A AKAP10 RAB11FIP5 NIBAN2 ATL1 NUSAP1 EPS8 STK39 DSP DEPTOR S100A13 TMEM51 EPC2 MFSD6 HNRNPUL2 TPD52L2 MOB1B EPHA2 ZBTB44 CDCA3 IRF2BP1 ZNF518A PLEKHS1 CLTC FLNB AKT1S1 ITGA3 SSR1 EML4 USP10 CRTC2 TNS4 CNOT4 RBM5 STK32C CDC5L CD44 LIMD1 OTUD4 GTF3C4 GMPS MYO5B SOX13 RPS6KA1 DHX9 CDC42BPG KIAA1143 DEAF1 BOLA1 PIEZO1 BCL7A CAMSAP1 FRYL PHC3 PROM2 WDR77 CDC6 RALGAPA2 AKT1 GATAD2A SETD5 SACK1G KRT18 ATAD2 KIAA1217 AJUBA ESS2 MVD RALY TMEM176B HMG20A ARFGAP2 IRF8 MKI67 PXN DIS3L2 SMARCC2 ARFGAP1 RNF169 TRIM16 MYH10 FNBP1 MCRIP1 NAV3 RPS6KA4 PFKFB3 MGA BAIAP2L1 AGO2 VPS13C SRRM1 ARHGAP23 CNOT12 NF1 SIK2 AKAP11 DNPH1 RPLP0 MAP1A RBM25 PABPC3 ZFP36L2 KATNA1 ZC3HAV1L COG5 ATXN3 PLEKHA5 RBM7 TRIM2 NUP214 BIN1 SIRT6 SPECC1 PAXX NFKB1 MDN1 ARHGEF5 HS1BP3 NCAPH2 PSMA4 SEPTIN9 DBR1 WRAP53 FIP1L1 TBC1D4 ABCC1 NSFL1C CIT TXLNA DYNC1H1 ALDOA PHKA1 PHLDA2 NUP98 SPEN AP1AR LARP4B CDC25C TBC1D14 CAST RNASEH1 BCAS1 C1orf116 USP7 RALGPS2 NECTIN3 FGD6 BCLAF3 TANK PALM3 UBAC1 BICC1 STOML2 BRAP SF3B1 SFSWAP PDXDC1 HMGA1 POLR1G S100A11 MAP4K5 KIF4A ST13 MISP HMGA2 PWWP2B CARMIL1 MIIP MBP OCIAD1 RIOK2 RAI1 SH2D3A SIPA1L3 ACTL6A TEX2 HSPB1 EIF5B DDX21 PLEKHA3 ARHGAP4 TNK1 AGAP1 NAB2 RPS6KA3 RAPGEFL1 CHLSN ZNF318 CEP97 MICAL3 CASP8AP2 PDZD8 TMPO TOR4A PTGES3 R3HDM2 SLC12A7 CRTC3 INTS1 LRRFIP2 PIK3AP1 DGCR8 RBM15 CDK7 NOP56 DDX10 ARGLU1 KIFAP3 SON MAPK14 TJP3 MAPRE1 TAOK1 DHX8 SNX3 FLNC DMXL1 EPPK1 NPM1 ATG16L1 TJP2 ATRIP CASC3 MATR3 EEF2 XRCC6 MAP7 GPI PDAP1 PEA15 NCOR1 DENND4C SNURF WWC1 RNPC3 SNRPD2 ATP2B1 AFF4 PHF2 SNRNP200 PLEKHG6 C17orf75 C2CD3 PALM2AKAP2 RBM34 ATXN2L MASTL SRCIN1 PCIF1 TPD52 STK10 PCYT1A TNS1 ZDHHC5 INTS3 SRRM2 MTDH PCNP LRCH1 TOM1 ABCF1 TRAFD1 TSC22D4 CAVIN1 EPS8L1 ZNF106 UHRF1 KDM2A DDX46 PHLDB1 NUMB SNW1 SPAG1 NOP14 MINDY1 PER2 GATAD2B PWP1 CRACD FBL PIAS1 TRA2A CASP3 PRKACB FLNA N4BP1 ITGB5 LAD1 ADNP RPLP1 MAP4 NOPCHAP1 TMSB10 C6orf132 BAG3 TRIM56 RRP8 PRP4K SMTN SERBP1 PRKAB2 FXR2 CTTN AKAP13 TMCC3 DEK ZNF768 PELP1 DDX3X RNF20 WDR55 SH3BP1 LRCH4 NMT1 NCOA7 POGZ GFPT1 AKR7A2 NUP210 STX4 KLHL22 MYBBP1A KAT6A PPA2 SH3BP4 VCPIP1 CDC42EP1 RIC8A OFD1 EXOC7 SHANK2 OXR1 PLEKHA2 NUP88 MTFR1 PRKCD PRRC2C CDK17 CD2BP2 TUBA1A GEMIN5 HNRNPDL SNIP1 NFATC4 PROSER2 MYO9B PPIP5K1 LATS1 ATP13A3 SACK1B FADD PRPSAP1 IER3 FERMT1 SLC15A4 TAOK3 DDX20 ALKBH5 NRBP2 TFAP4 H1-4 TTC33 BCL2L12 KIAA0930 PLIN3 MARK3 RPRD2 DCP1B MYO1E ZRSR2 EIF2B5 IRS1 MACF1 GIT1 KMT2E CRIP2 DIDO1 MREG SF3A1 NFRKB SRGAP1 MDC1 MCM2 NOP58 PRPF40A INTS10 GPALPP1 FAM171A1 PHACTR4 ANKIB1 CARHSP1 STX7 RAF1 RSL1D1 SNX18 PLA2G4A GORASP2 ZNF740 PLCB3 HSPA1B FGFR4 POLR2A PDS5A RETREG2 MAST4 MYH14 PAICS ARFGEF1 PLEKHG4 WDR13 KRT6B ACLY PCBP2 THUMPD1 ZNF462 KANK2 HID1 MED1 UBE2J1 AKAP17A TGM2 EXPH5 GAPDH NFYA RIPK4 TP53I11 TERF2IP CD2AP ISL2 SLC27A3 ZC3H11A PGK1 ARHGEF16 RHBDF1 TOPBP1 TNRC18 PGAM1 KRT23 LRRFIP1 ACSS2 PNPLA2 CC2D1A TWF1 MAP1S CTU2 PSMA5 PRAG1 CDK5RAP2 STMN1 SYNE2 MCM7 PLEKHG3 DNAJC5 LEO1 NCAPG RIPK3 GPN1 CLASP2 MACROH2A2 RBM14 PGM2 BLTP3A TLN1 RPS10 CCDC25 RIPK1 AKAP12 EIF4E2 MAF1 KHDRBS1 PNKP KMT2D VIRMA RICTOR PANK2 PRPF38A FMNL2 FARP2 DPYSL3 ZC3HC1 EIF3A PPFIA3 HSP90AA1 SRSF2 SKA3 PPP1R10 SHROOM3 MTA3 KDM1A MAP4K2 MYL9 CLIP1 WWC2 PCNT WDR33 TRIP12 EIF4G1 CLMN MB21D2 MNAT1 HEPH PKP3 SYAP1 SSRP1 ZNF638 SGPP1 KIAA1671 PNPLA6 ABCC3 GTF2F1 TSC1 ADD3 BAZ1B MAP3K20 CGN FBRSL1 SMC4 STRN ZNHIT6 CLN3 DOCK7 ZYX EPB41L1 PPHLN1 DBNL TNFAIP3 DIP2B HNF4A RASSF6 MLLT6 ARMS2 EIF3CL CLNS1A CCDC92 SOS1 ESCO2 LMNB2 PARP1 CBX8 NBEAL2 FOSL2 STK11IP SRCAP CUL4A NSD1 CAPN15 NOL4L ATP11C ADCY6 FTSJ3 CAMKK2 ZNRF2 DST NPAT CEP170 NMNAT1 RRP1B SLC9A7 RPL23A SCAF1 SRSF1 RBMXL1 PGRMC1 G3BP2 MAP3K8 NRBP1 WAPL RIF1 KIF1B DENND5B UTP18 GCFC2 SQSTM1 BCL9 FAM53C ASAP1 RPRD1A LIG1 FTH1 PLCE1 ZNF326 EEPD1 USP32 EIF3G DOCK6 NEDD1 MAP7D1 WIZ LEMD3 NDRG3 EIF2A TNFRSF11A TRAF5 SLC12A6 RBMX ZFP36 PSMD2 GSE1 NSUN2 SH3BP5L CHCHD6 PRCC HNRNPF SMG8 ARHGAP21 CCDC9 SHTN1 ERBB3 CCDC86 CSTF3 AHCTF1 PARD3 RMDN3 YAP1 U2AF2 SPRY1 SNTB2 RAB11FIP4 LUC7L2 PNPO OSBP RAPH1 BAIAP2 TAF9 TACC2 PHKB SLC20A2 ZNF280C SEC16A VIL1 FLAD1 SRSF6 ABCC4 NUMA1 UBR5 PLEKHA7 HNRNPD PA2G4 CEP170B XPC HNRNPH1 FLII MAPT HIVEP1 TAB2 KIF13B CDH1 HASPIN PLEKHA1 TJAP1 EIF4A3 EGFR GTSE1 VASP AFDN RIN2 EIF4H TCF20 NCOA2 SPATA13 CADPS2 ZFC3H1 DDX54 EIF3H BUD13 MCRIP2 TMCO1 ZMYND8 SKIC2 LMNA CDK13 PARD6B EHBP1 KPNA2 ARHGEF17 LSR UNK MCM3 ILF3 FRK GPSM2 FXR1 TTC14 SETD2 SLC4A2 MYSM1 NUP107 RPTOR SSX2IP PFKFB2 GTF3C2 MTFR1L MICALL1 SASH1 ITGB4 KAT7 VCP SLC2A1 KIAA0319L PRR15 PDCD4 MRGBP KHSRP TMC5 HIRIP3 TRIO GAPVD1 MTA1 AGFG1 SRFBP1 DSG2 NFIL3 CAMSAP2 EVPL PRKAR1A WDR62 FRS2 RPS6 TOX4 L3MBTL3 ARFGEF3 ARHGAP1 MEF2D TACC3 PSMF1 HNF4G TRIM24 RBM23 MARVELD2 CNKSR1 NEK4 PLEKHA6 PNN GBF1 VPS50 C1orf198 ANKS4B SMC3 CANX NEURL4 OGFR PANK4 TAF7 AXIN2 MAP2K2 FOSL1 TRIP10 XRCC1 HMOX1 NOLC1 PNISR AHSG HTATSF1 TASOR2 CCP110 NUCLEOLIN DOK1 HACD3 EFHD2 NCK1 DDB2 IBTK SRRT MDM2 SENP7 ADAM9 SLC2A3 PSMD11 RGL2 CCNL1 KIF20B SYMPK MEPCE HSPA4 ATG9A RAB8A CWC25 DKC1 GGT7 HELLS THRAP3 UNG TBC1D9B TNIK RPS2 IL1RAP CTNNBL1 LRRC1 MMACHC ANKRD17 TAF12 PATJ PRKAA1 IRF3 TRIM28 SLC12A2 IFT43 KMT2A GRAMD2B TUBGCP3 FAM110A WDR43 SEPTIN2 WDR44 IRF2BP2 MPZL2 GRHL3 MICALL2 MYO18A BAG6 PRPF38B CCDC97 CFAP410 ERICH1 NFKBIE SEC31A CCNY ZC3H13 MELK PRRC2B CTNNA1 RPS27 NSRP1 NHERF1 GTF3C1 ESYT1 CASKIN2 TMX1 STK4 CDCA2 PARG PIMREG CDC40 BCKDHA PRRC2A SUCO SUGT1 NUP153 TBC1D30 ARHGAP12 DAXX CDC42EP4 WRN ZC3HAV1 PTDSS2 SSH3 ALS2 SLU7 KIF15 ARHGEF2 GPATCH8 HRH1 BMP2K EXOC8 DYNC1LI2 TRIP11 NDRG2 ZBTB21 VCL KRT4 EPS8L2 SH3PXD2B SLCO4A1 CDK16 EPS15 PKN1 MOCS2 MIEF1 RAB11FIP1 ERBB2 PABIR1 CHAMP1 USP43 SLC15A1 JPT2 RBBP6 ARK2N DUS3L LRRC41 FOXK1 RALBP1 BRAF TBC1D10B YY1AP1 NUP188 MAP3K1 PDLIM2 MCMBP ZSCAN5B SAMD9 LARP1 ZZZ3 SURF6 CCDC6 TESK2 ARHGAP5 RECQL5 DTX3L MORC2 RPS3 SLC38A1 KLC4 NDRG1 PDHA1 MYO15B TNS3 GTF2I ABI1 LEMD2 ARRB1 SLC30A1 HPS5 C1orf226 LIG3 RELCH EAF1 IRF2BPL CTPS1 HDGF GSTA1 EZH2 CWC22 RBBP8NL ISCU NELFE LRCH3 RSF1 ITSN1 SRP72 F2RL1 EIF4G3 FOXK2 KANK1 OTUD7B CLASRP RAB3IL1 NCOR2 PSMB10 NOP2 ATF7IP FDXR GHDC CIC PPP1R3D MYO7B MYOF TSC2 MAP4K4 BCL9L MPZL1 RBM8A EIF3B ROCK2 CEP131 KTN1 BPTF NBN CXADR THOP1 MRPL9 FAF1 SCAF11 KCTD5 TLE3 SMG1 PTPN1 GRHL2 GIGYF2 SCRIB RANBP3 PPFIA1 URI1 METTL22 TCF3 USP39 PHF3 MLXIPL SPECC1L SNTB1 CENPT TOP2A SPIRE2 RPGR CHAF1A PKP4 ADAM17 ANXA2 CNNM4 MIA2 RBMX2 PPP4R3A HEBP2 TASOR SF1 CBLC TICRR NFATC2 SPTBN1 MACC1 SPATS2L CLDN3 SACK1H CHD4 TCEA1 METTL13 PDCD5 ZNF532 ITSN2 SMCR8 MRTFA YWHAQ AHNAK UBR4 PSIP1 STIM1 ATXN2 ANO6 DENND5A SETX MECP2 USP24 NHSL3 CDC20 ECT2 EPHB4 DYRK1A AFAP1 GPBP1 RPS3A PPFIBP2 DCAF6 ZNF608 RCC2 UBE2E3 FBXO4 ARHGAP18 PSMA3 THOC2 SH3KBP1 KIF11 NEMF RIPOR1 ARAF RC3H2 DNMT1 ARHGAP39 TMEM230 RBBP8 SCAF8 YBX1 KIF21A MTMR3 NUCKS1 PAK1 CDR2L SNAPIN MTCL1 MISP3 LASP1 KRT8 RTKN WRNIP1 RPL14 BCR RACGAP1 USP28 POLD3 SRSF9 TEX10 IGF1R KIF2C LRRC8A EPN1 TOMM34 TRA2B AIFM1 EEIG2 KRTCAP3 CDK11B NRDC BORA CAP1 MCM4 EMD ALDOC MAP3K7 FNBP4 COIL CLVS1 UBN2 WASL ETV3 ANKS1A ICAM1 ZBTB7A VDAC2 MAPK3 TMF1 DENND1B TRIM25 SIRT1 ZBED6 RFFL SSB HSF1 PPL HBS1L TOR1AIP1 MID1 CRYBG1 ARHGEF11 PUM2 RALGAPA1 TUT7 RHPN1 MDP1 ATAT1 FARP1 PPP1R13L ALYREF NOB1 TMCC1 SF3B2 JUP TPR FANCD2 RBM17 RBM39 SRF ZNF609 PPP1R9B ADD1 RBL1 USP37 PTPN12 LMNB1 PHIP CCDC120 FAM53B EPRS1 TC2N PCBP1 USP14 LZTS2 TTC7A STARD10 COG7 SORBS3 CHD8 HNRNPU KRI1 TBC1D1 SPAG9 GAB2 CENPA FNIP1 NUFIP2 RPL18A HDGFL2 NAB1 BRD2 DOCK5 INCENP M6PR TANC2 BAZ1A CBL DCAF10 SULT2B1 ZNF148 PPP1R7 CBX5 ZFP36L1 SNUPN EMC4 SUFU SP100 PARN METTL3 IVNS1ABP WDHD1 EIF4ENIF1 KSR1 PDE8A CCNL2 HNRNPM PPP1R12A DUSP16 RBM15B KHNYN CPSF7 MPRIP LARP4 CETN2 IQGAP1 PAK2 PLEKHF2 ATP2A2 RETREG3 YTHDC1 PPM1H CAD KRT19 PRKAR2A SMC1A SHROOM1 DMXL2 TTC28 ZNF217 NAP1L4 PLCH1 AP3B1 MAPK1 EP300 CHD2 PSEN2 SLX4 EPB41 STAM SUB1 PAK4 NFIC BCL3 LSM14A BCLAF1 PIKFYVE FBF1 UBASH3B AAAS JCAD PUM1 ZMYM4 PTPRK CHD3 DCBLD2 VDAC1 BOD1L1 AP3D1 SRSF5 REEP4 MSH6 EEF1D ATR PRKCQ MMP27 KANSL1 MVB12A HDAC1 UBE4B ARHGAP35 NCOA3 AKAP1 RTF1 SAFB2 WBP11 HDAC2 MYCBP2 MEF2A G3BP1 EIF4B ARPP19 SAFB RRAS2 MAP2

Column: Table_2.xlsx-p-value_0_05-Identifier
Genes (544): CBX5 ARHGAP23 GORASP2 ZFP36L1 BCL3 RABGEF1 XRN2 TAGLN2 TOM1 MTDH LEO1 SLCO4A1 AHNAK RPGR RBP5 ZNF609 RBM6 SLC20A2 HDAC7 SH3BP5L TNS3 MCRIP2 DYNC1LI1 DSP SIPA1L3 PRKAA1 AKAP10 TTC14 ATXN2L EIF4B MAPK14 TRPS1 PRPF38B TACC3 DDB2 BOLA1 DDX3X TNFAIP3 DENND5A DOCK5 EPB41L1 ALYREF EIF3J IER3 NDC1 LRBA KRT18 PTPN1 PRKRA SNRPD2 USP32 FGD6 PSMA5 PNPO MUC13 NCOA3 VAPB DPYSL3 EPPK1 PKP2 REPS1 CD2AP BCAS1 WASL ABCC4 ALKBH5 CHAF1A DCAF6 AFDN FBRSL1 MVB12A NUP98 TP53BP1 RPS6 SLC12A2 EEF2 CDC40 SENP7 ZNF687 ARFGEF3 HELLS ABLIM1 LSM14A STK32C CARHSP1 OXR1 SH3PXD2B MARK3 HSP90AA1 SCRIB AJUBA FANCI CHCHD6 SON MIA2 USP10 PSMF1 PRRC2B HEBP2 MAPRE1 ZYX SCAF11 C1orf198 BOD1L1 TTC28 RANBP2 MICAL3 RALGAPA2 EEPD1 PPFIA1 LARP7 SIN3A CBL NDRG1 MYO9B MASTL FCHSD1 SNX18 SNAPIN CHD8 PLEKHA5 CASP8AP2 TPX2 SHB PAICS GRK2 SHANK2 GATAD2A SLC9A7 TMC5 LIMA1 ARFGAP2 CLASRP SRSF5 ARFGEF2 ZNF518A CEP131 TOP2B CTTNBP2NL ITSN1 CLSPN MID1 PRKCD KIF20B ZC3HC1 STIM1 SHROOM3 C6orf132 LRCH4 CFAP410 EMD HDGF CEP170 EEF1D RETREG2 IQGAP2 KANK2 RBM14 PLEKHA1 KSR1 LAD1 RAB7A AKT1S1 CRYBG1 ARK2N RALBP1 BAZ2A PRAG1 ZNHIT6 GTF2F1 DOCK9 FXR1 CEP97 ARHGEF11 KRT19 KAT6A ARHGAP1 GIGYF2 MOCS2 EIF4ENIF1 TUBA1A MAP3K8 DUSP16 RBM15B TNS4 KRT8 LMNA TOMM34 SPATS2L NUFIP2 SMG8 WDR13 SPEN LEMD3 SQSTM1 SLK CHD4 PDLIM1 IRF2BP2 PCM1 WDR62 EMC4 HSF1 TRIM28 POLR1G MAP2 SASH1 LRCH3 TRA2A TNFRSF11A RALGAPA1 KIAA0319L HNRNPH1 CNOT2 MSL3 MAP4K4 LSR SLC15A1 DEPTOR MISP TBC1D4 TMEM51 MKI67 USP43 DCBLD2 LUZP1 COBLL1 SRSF6 PARN TBC1D10B RBM15 PSMD1 MECP2 C1orf226 RAB11FIP4 PLA2G4A TBC1D9B FADD KANSL1 LRCH1 DOK1 DEK SH3KBP1 AGFG1 LDLRAP1 DBNL ITGB4 MTA1 ANKS1A PKP4 SSRP1 MAST2 C1orf116 FOXK1 AKAP13 CAP1 MAP9 PAK1 TMPO CDC20 PDS5B RHBDF2 PDZD8 CLDN3 KMT2D SUDS3 NFIB FGFR4 SEPTIN9 CAMSAP3 TEX2 FERMT1 EXOC7 MDP1 LIMK1 DENND5B CAMKK2 OXSR1 NRDC NAB1 RAPH1 ARHGAP5 CEP170B KIF18B STRN NAP1L4 ADAR RIF1 AHNAK2 HSPB1 CTTN PCBP2 BAG6 PWP1 MAVS HMOX1 SLC4A2 ITGA3 ANO6 USP24 MCM4 ZFP36 RANBP3 CHD3 WWC2 ZC3H14 BUD13 HUWE1 TVP23B HIRIP3 COG5 EIF2B5 TFAP4 PLCE1 ARHGEF5 TCOF1 TBC1D14 RALGPS2 CASP3 YAP1 TNIK SYNE2 PTPRK ZC3HAV1 MTCL1 UNG SACK1G MACC1 ECT2 FAM171A1 ERF TJP3 EIF3CL NFKBIE NOLC1 HMGA1 PACS1 KDM2A STX7 UBR4 ZNF217 FAM53B CDK17 MAPK1 WDHD1 KRT4 PDXDC1 LARP4 MVP SNRNP70 NPAT AKAP17A CENPF RSF1 WDR43 EFHD2 CPSF7 FAM53C AXIN2 TOR1AIP1 OCIAD1 PPA2 HMGA2 R3HDM2 F2RL1 SRGAP1 PCBP1 LEMD2 H1-4 SMARCC2 PLEKHF2 TLN1 JUN ADAM17 NFIL3 ARHGAP35 RPRD2 SIRT1 SACK1H ARHGAP4 ESCO2 NUMA1 MAPK3 STAM CCNY F11R ATG9A EIF4H MAST4 DNPH1 HNRNPF KAT7 UHRF1 JPT2 RBM34 PHLDA2 TRA2B ATP2B1 NHSL3 RIN2 CDC42BPA PLEKHA7 LASP1 VIL1 SAMD9 SLC15A4 PPP1R13L TASOR SACK1B EIF4G1 MAP3K2 SIK2 PCNT KIF13B MVD NCAPH2 LARP1 PFKFB3 ITPR3 FTSJ3 NUSAP1 ATAT1 NCOR2 NOP2 EIF3H AAK1 TFPT GIGYF1 PFKFB2 NUP153 ATXN3 CD44 PRPF40A RAI1 EI24 PHC3 TAF7 SSH2 SAFB UBASH3B CRTC3 PKP3 NUP214 SRRM2 SSR1 AFF4 AHSG RHPN2 PLIN3 PLCB3 PHRF1 PSMA4 PRRC2A DOCK7 TCF3 MAP7 EPS8L1 NELFE JUNB ZDHHC5 SURF6 NUCKS1 SRCIN1 ZMYND8 RBM7 RPTOR TANK KIAA1671 ZBTB21 NFATC2 EPHA2 SYNRG JMJD1C KIF11 ZZZ3 MYO18A ZZEF1 TWF1 RBL2 KLF3 EIF4G3 BAG3 MARCKS MAP3K1 EGFR STK11IP OTUD4 ZC3HAV1L PLEKHA2 TJAP1 RTKN SLC12A7 SIPA1L1 PRRC2C WNK1 SRSF1 MTFR1 POLD3 NMNAT1 SRCAP PHF14 BAD MCMBP KIF21A PGRMC1 RPS10 TBC1D16 NIBAN2 ZNF638 FLAD1 ARHGEF16 HDAC2 TMEM230 ZC3H11A ADAM9 STMN1 PLEKHA6 ACLY URI1 LGALSL RBL1 RB1 EIF5B MBP CARMIL1 BCKDHA NOP56 MYO15B SOS1 PSMD11 CNOT12 MARVELD2 PAPOLG HNRNPU ANKS4B TSC1 NPM1 NOPCHAP1 PNPLA6 BCLAF1 SEPTIN2 PNN BRAF GTF2I

Column: Table_2.xlsx-Adj_p-value_0_05-Identifier
Genes (258): NIBAN2 ATAT1 EIF3J ANKS1A CRTC3 PKP2 NOPCHAP1 ARHGAP1 SH3KBP1 ARHGAP23 LRBA MAP7 TAGLN2 ARHGAP4 DBNL SNX18 DENND5B HSPB1 TTC14 RBL2 KAT7 C6orf132 RBP5 DYNC1LI1 BAG3 XRN2 STRN UHRF1 SACK1B NUP153 PTPRK DEPTOR ADAR USP43 MVB12A RABGEF1 ANKS4B GIGYF1 DDX3X PKP3 ITPR3 C1orf198 KIF11 IRF2BP2 MAPK1 COBLL1 RAPH1 TMC5 JUNB MARK3 LGALSL STIM1 NUSAP1 MARCKS EPPK1 FBRSL1 NUFIP2 SENP7 RANBP2 LIMK1 KRT18 RBM15B LIMA1 MCMBP ADAM17 STAM SOS1 TPX2 POLR1G SAFB AAK1 ALYREF MVP EIF4G3 NAB1 TNS3 SLC20A2 ARFGEF3 LASP1 TRIM28 MDP1 RHBDF2 DNPH1 SHROOM3 HELLS TNFAIP3 NPM1 CD2AP GORASP2 SQSTM1 PCM1 MECP2 SACK1H MAP3K8 SRCAP AGFG1 PNPLA6 ZC3HAV1 FGD6 ESCO2 KIF18B KIF13B REPS1 ZC3HC1 MAPK14 NFIL3 RBM7 CTTN SNAPIN SCRIB MKI67 SNRNP70 ATXN2L PNN PRPF38B IQGAP2 TOM1 SHANK2 MAP2 ARFGAP2 RBL1 FCHSD1 USP32 MCRIP2 PSMD1 MACC1 GTF2F1 WDR43 BAD LARP1 SLCO4A1 C1orf116 EFHD2 WDHD1 LMNA GIGYF2 PRKAA1 RPRD2 DENND5A RIF1 MCM4 TLN1 JPT2 OCIAD1 SIPA1L3 ARHGAP35 CNOT12 PRRC2C KDM2A ZFP36L1 BOLA1 HUWE1 JUN EPB41L1 CARHSP1 NOP2 ZDHHC5 AHSG TWF1 SRGAP1 SMG8 VIL1 PTPN1 FADD PAK1 SIK2 F11R GTF2I CARMIL1 NPAT UNG PHRF1 CLDN3 CEP97 ZZEF1 PARN PLEKHA1 PSMA5 TRA2A RAB7A SSRP1 PRRC2B MSL3 KAT6A RPS6 LRCH1 CEP131 PRAG1 IER3 PFKFB3 DOCK5 ZNF687 EIF4G1 PAPOLG PDLIM1 MAVS AHNAK SRRM2 CENPF AHNAK2 SASH1 SEPTIN9 AKAP13 PCBP1 PLEKHA2 CNOT2 EEF2 MIA2 ABLIM1 PSMF1 SPEN CEP170 BCL3 TOR1AIP1 EMC4 SLC4A2 KRT4 ZC3H14 RALGAPA1 CASP8AP2 LDLRAP1 NFATC2 SYNRG LAD1 SURF6 ZFP36 PHC3 MTA1 TJP3 SACK1G TVP23B BAZ2A PSMD11 COG5 MTDH RBM6 SH3PXD2B H1-4 KRT19 TMEM51 PRKCD PSMA4 UBASH3B TANK DUSP16 NUP214 KSR1 ZC3HAV1L PACS1 PPP1R13L KIAA1671 TAF7 PDS5B ATXN3 ARHGAP5 PFKFB2 NUMA1 PLEKHF2

Column: Table_4.xlsx-Kinases-ID; Table_4.xlsx-Kinases-Description
Caption: identified enriched pathways were constructed for all group comparisons and can be found in **Supplementary Table 4**  Summary of annotated potentially regulated Cellular Components, Molecular Function, Biological Processes, Pathways and active Kinases across groups. Enrichment Analysis were carried out using all regulations with an uncorrected p-value below 0.05. Theses analyses were carried out using the Benjamini-Hochberg Procedure and returning the enriched pathways. The adjusted p-value cut off was set at 0.05  Click here for additional data file
Genes (9): PPP3CA AKT3 MAPK10 PRKG1 MAPKAPK2 CSNK2A1 PPP3CC PLK3 PPP3CB

Column: Table_1.xlsx-p-value_0_05-Identifier
Caption: referred to in the text as Wilcoxon test. The data is summarized in the **Supplementary Tables 1–3**  Statistical result of comparison Con vs MC58. A summary of the statistical result of comparison Con vs MC58 showing all data and the results with a p-value ≤ 0.05 and an adjusted p-value ≤ 0.05 after statistical filtering of the data  Click here for additional data file
Genes (320): NOP56 RBM34 PARN RBM15B DYRK1A PPP1R10 TRIM28 PAPOLG TAOK3 SIPA1L1 UBASH3B EIF3A PCM1 BAD SLC4A2 CHD4 ITGB5 AFF4 TMC5 ARFGAP2 TMPO CNOT12 SAV1 MAST2 PSMF1 ZFP36L1 TBC1D10B ZFP36 FANCI USP43 CTTNBP2NL LGALSL TVP23B ZC3H11A CRYBG1 AHNAK KLC4 MACF1 COBLL1 OTUD4 TRA2A REPS1 NUCLEOLIN SIRT1 HUWE1 AAK1 LASP1 PNPLA6 DENND5B CD2AP ARHGAP21 TMEM51 TNS4 MAP3K8 TRPS1 MARVELD2 KLF3 SETD5 STIM1 DOCK5 PPFIA1 MAP2 MTFR1 HACD3 RPRD2 DEPTOR KIF13B CAMKK2 LRBA PLEKHA6 KAT7 NIBAN2 ARPP19 TSC22D4 SRCAP STX7 BAIAP2 GRK2 SLC20A2 LIMK1 AHNAK2 SLC9A7 KIF20B NELFE TAGLN2 EEPD1 RHBDF2 LEMD2 NCOR2 CASP8AP2 WDR62 CLDN3 KRT18 LRCH4 ARHGAP35 EPS15 LDLRAP1 DOCK9 NF1 DNPH1 NPM1 EIF4G3 YAP1 SACK1G CTTN MIA2 SHANK2 WRAP53 EPS8L1 SENP7 MCMBP TCOF1 MTDH MRGBP CHD8 PHF14 SAFB KRT4 IRF2BP2 NUFIP2 TBC1D4 RIC8A DENND5A KSR1 SACK1H AGFG1 JUN EEF1D MBP XRN2 PFKFB3 GTF2I ARK2N PAK2 PLIN3 RBL1 GPSM2 TMCC3 MAP3K2 NUP153 RAB7A MAPK14 WRNIP1 PRKAR2A RBMX EZH2 CEP170B MKI67 C1orf198 SRRM2 PARD6B EPB41L1 PLEKHA7 SAMD9 KRT8 EXOC7 ATXN3 RWDD2B AMPD2 HSF1 CRIP2 PSMA5 TAF7 PLCE1 WDR13 ARHGAP5 MMP27 ZC3H4 NHSL3 RAPH1 PRPF38B MAP3K20 C1orf226 ITPR3 PCBP1 NUP107 ZC3H14 PSMA4 PPP1R12A DUSP16 DBNL ARID5B LSM14A AHSG TNFAIP3 SACK1B RSF1 PRDM2 BCL9L ANKS4B RBM7 CEP97 IER3 DSP SRSF5 CEP131 CHMP2B SNX18 DYNC1LI1 MVB12A GTF2F1 NCOR1 MVP PABIR1 ANO6 ARFGEF3 PCYT1A CAMSAP3 FXR1 PKP4 JPT2 PRKRA C1orf116 PPP1R13L NAB1 KIF18B NFATC2 FCHSD1 NUCKS1 PRRC2C PLEKHA1 ABCC4 CNOT2 ARHGAP23 STRN ZMYM4 SSH2 LARP1 USP24 LMNA PPP1R3D CARMIL1 SLCO4A1 LUZP1 UNG MAVS AP3D1 MORC2 ZMYND8 PFKFB2 TNK1 ATXN2L SOS1 TMX1 USP32 LRCH1 SASH1 EFHD2 SKIC2 FLNA PKP3 RPS6 TANK ATAT1 LAD1 SEPTIN9 MAP7 ADAR GIGYF1 DST PTPN12 SIPA1L3 DTX3L SPEN ARHGAP1 CRTC3 PDZD8 TMEM94 MID1 TTC14 SRGAP1 NFKBIE SQSTM1 TBC1D9B DDX3X SYNE2 MYO18A HDGF DOK1 SCRIB HELLS AKAP13 TAB2 BOLA1 KANK2 PDLIM1 MISP PDS5B TMEM230 NFIL3 RANBP2 PLCB3 PNN UBA1 H1-4 AFDN ZC3H18 PKP2 PLEKHF2 EIF4B KAT6A PRAG1 TSC1 SYNRG SORBS3 PTPN1 PSMD1 SURF6 RELCH SMG8 HSPB1 EP300 BOD1L1 SUGT1 ZC3HC1 MSL3 NUMA1 TPX2 EIF4G1 WDHD1

Column: Table_1.xlsx-Adj_p-value_0_05-Identifier
Genes (41): PSMF1 PAPOLG ARFGEF3 ZC3H14 KAT7 ZFP36 ARK2N KAT6A PFKFB3 LARP1 PNN MTDH UBASH3B NOP56 ATXN2L HSPB1 SMG8 ZFP36L1 STIM1 MAPK14 AHNAK2 MKI67 IER3 LDLRAP1 PRRC2C TANK DNPH1 RPRD2 MVP PNPLA6 SRCAP REPS1 GIGYF1 WDHD1 MBP SACK1G TRIM28 CEP170B LSM14A TNFAIP3 TMC5

Column: Table_3.xlsx-p-value_0_05-Identifier
Caption: Statistical result of comparison MC58 vs MC58siaD. A summary of the statistical result of comparison MC58 vs MC58siaD showing all data and the results with a p-value ≤ 0.05 and an adjusted p-value ≤ 0.05 after statistical filtering of the data  Click here for additional data file
Genes (503): YWHAQ FDXR ARFGEF3 THUMPD1 NUCKS1 SLC2A3 CCDC92 AHSG EIF4H TNIK TACC3 FGD6 JUNB HSP90AA1 UTP18 USP37 RELCH ATP2B1 REEP3 SH3PXD2B NUMB NAB1 PGRMC2 NOPCHAP1 MASTL PCM1 ADAM17 CLMN INTS3 ZDHHC5 MYH9 TBC1D10B KIF15 GEMIN5 HNRNPC TEX2 DDB2 BCKDHA CCNY CTTN MAP3K20 UBA1 PTPRK MACF1 UBR4 MEPCE ITGB4 CANX SLK MYH14 TTC14 CDK16 CENPA KRT19 ZSCAN5B RBM39 COIL AHNAK2 BSDC1 SERBP1 MTA3 KANK2 AFDN SLCO4A1 EPPK1 ZC3H13 UBN2 PSMA5 CBX5 RBM15B CHAMP1 SETX PTPN14 HTATSF1 FGFR4 SP100 WDR44 LARP1 PCBP1 LMNA SQSTM1 IQGAP1 DENND5B RNF169 RHPN2 METTL22 ZNF326 NF1 DSN1 RAB7A HUWE1 CLVS1 HDAC2 ARFGEF2 CUL4A GORASP2 KMT2A RNF20 EPB41L1 TMC5 METTL3 AP1AR FOXK2 EEF2 KRT8 HDGFL2 PGRMC1 COG7 BAG3 IRF2BP2 TJP2 LIG1 MAVS VIL1 CENPT EIF3H DOCK6 DPYSL3 GPATCH8 MCRIP2 NDRG1 TSC2 ST13 NHERF1 RAI1 PAPOLG EZH2 KHDRBS1 MDC1 USP10 KLF3 GFPT1 SH3KBP1 DOCK7 SNW1 HDGF CASP3 SUPV3L1 DMXL1 TCEA1 EI24 STUB1 ARHGAP1 KIF1B DDX3X SSRP1 ATRX MAP1S DNPH1 CD44 PDCD5 PGM2 BCLAF3 MCM7 RPRD2 FAM53B PRPF40A IRF2BPL LRRFIP1 RBL2 USP24 SYMPK S100A11 RBMXL1 TANK FADD BCR KRI1 SHANK2 N4BP1 XRCC1 SMARCC2 CNOT4 SUDS3 TP53BP1 SIPA1L3 PAXX TOP2A MLLT6 TCOF1 NCOR1 WWC2 NPAT TRIM28 EPS15 EAF1 HSPB1 TWF1 ATXN2L HMGA1 TTC33 KIF11 BAZ1B MNAT1 USP28 TOMM34 PHIP FAM53C NHSL3 MYBBP1A RBM25 PKP2 NHSL1 ARHGAP12 RPS6KA1 PLEKHA5 RPS27 HNF4A PRKAR2A TMX1 WDR43 PCBP2 KIF4A TNFAIP3 TVP23B TPX2 RBM6 COBLL1 NCOR2 HNRNPH1 USP8 PRPF38B CAMSAP3 SCAF1 NFIB ABI1 TRA2A NUP98 SRRM2 SHROOM1 MAP2 MARCKSL1 DUSP16 TCF3 MPZL1 MVD AP3B1 ARHGEF11 ZNF687 RPLP1 MIA2 MATR3 NUP188 OXSR1 HNRNPU MISP XPC INTS1 HMGA2 PPP1R13L TOX4 RRBP1 SRSF6 RBM14 PRP4K SSH2 JUN RIF1 BNIP2 DYNC1LI1 MCM2 CDC5L UHRF1 FLAD1 ZC3H18 MAPK3 EIF3CL ARHGAP35 GTF3C1 HIRIP3 PIMREG SEC31A NRDC YBX1 NUMA1 PCYT1A RALGAPA2 DNMT1 ALYREF TPD52 MORC2 KIAA1671 ZNF280C ARAP1 CHAF1A PDXDC1 PLEKHA2 MAPT USP39 PHLDB1 ZFP36 PSMD1 FLNB SACK1G DCBLD2 FRS2 PRRC2B ARRB1 TIMELESS DIDO1 NOP56 YAP1 FNBP4 C1orf116 CLDN3 DHX9 TTC7A HSPA1B MTMR3 ZMYM3 DEK TMSB10 LEO1 FOXK1 LIG3 CETN2 DPH2 RAB11FIP1 PFKFB2 ZC3HAV1L LARP7 KRT6B CARMIL1 PDLIM1 SLC2A1 KATNA1 SAFB2 EIF4G1 SRRM1 TNS3 INTS13 AHNAK SEPTIN2 RPGR KAT7 DENND4C TMPO TRIO EXOC1 VDAC2 POLR1G ZZEF1 CEP170 FANCD2 RBM23 STAM TLN1 PTPN12 RHBDF1 HEPH NEMF HNRNPA1 TFAP4 DENND1B AGO2 CDK11B MAP4K2 NUSAP1 SOS1 HSP90AB1 TCEAL4 NCOA3 RANBP3 PDZD8 SLC4A2 ZNHIT6 PKP3 LIMA1 MIEF1 DIS3L2 C6orf132 SIK2 POLD3 SSB PELP1 ITPR3 EIF3J CTR9 TOMM70 NOP58 RBM8A CFAP410 SULT2B1 WIZ LRRFIP2 NSFL1C RPS5 SPATS2L SGTA LGALSL TOM1 WRNIP1 NFKBIE CDCA3 XRN2 PUM1 EHBP1 THOC2 RETREG3 BCL3 GPALPP1 IFT43 MTCL1 LUZP1 NUP214 STMN1 KRT18 NUP153 RAF1 PUM2 PPA2 MKI67 CNOT12 PNN CLASRP TC2N VPS4B ZNF609 GBF1 MYO9B NCOA2 GIGYF1 TUT7 SIRT6 PLEKHF2 PNPLA6 MREG HSF1 PPP1R2 SH3BP4 KIAA1143 MARCKS IER3 RHBDF2 IRF8 PHF14 PRAG1 MPRIP TJP3 AKT1 TBC1D14 PDS5B SPTBN1 TNFRSF11A PARD6B COG5 EHBP1L1 PPP1R3D VDAC1 BCLAF1 ADD3 TOP2B EIF5B NSUN2 HDAC1 HACD3 PRCC SACK1H IRS1 DKC1 SRSF9 NMNAT1 FIP1L1 PRRC2A CDK17 ZC3HAV1 ANKS1A EP300 RALBP1 CDK13 SPEN BCAS1 DSP ABCF1 RBP5 PPP1R7 NUFIP2 FXR1 PHKB RBM15 MARK3 RANBP2 TAF7 GAPDH LAD1 THRAP3 MVP NPM1 ARHGAP4 AKAP10 ZFC3H1 MTDH EIF3A PACS1 WNK1 CDC40 WDR55 CARHSP1 CSTF3 SLC15A4 NOB1 EMC4 ABLIM1

Column: Table_3.xlsx-Adj_p-value_0_05-Identifier
Genes (78): NSUN2 PHF14 PRPF40A EXOC1 NMNAT1 HIRIP3 KRT18 RBP5 TMPO PNPLA6 EEF2 NSFL1C RAB7A RBM14 PSMA5 JUN TEX2 THUMPD1 GEMIN5 ABI1 SCAF1 XRCC1 TNFAIP3 PGRMC2 LGALSL KRT6B TNIK PKP2 DCBLD2 KIAA1671 NUSAP1 USP24 NCOA2 PCM1 SERBP1 HSP90AA1 XRN2 SRRM2 TRIM28 MVP BAG3 AHNAK UTP18 PDS5B TANK PAPOLG CNOT12 LEO1 INTS13 LARP7 TMC5 PSMD1 EPS15 MTCL1 NUFIP2 SRRM1 HSPB1 CD44 RAB11FIP1 PGRMC1 TBC1D14 EIF5B ZNF609 FXR1 HMGA1 ADD3 RIF1 RHBDF1 LMNA HSP90AB1 TOM1 EIF3J ZFP36 EPB41L1 POLD3 SACK1H GAPDH SQSTM1
